Paper: PMC2888210
Source: Rummagene, which extracts columns of genes from supplementary tables. Genes are given as human symbols even where the study used another organism, and not in the table's order.

Column: ar2972.nxml--Gene
Caption: Primers were designed using the Primer Express **2**  Primers for real-time PCROAZID1ID2ID3ID4RPLP0
Genes (5): ID1, ID2, ID3, ID4, RPLP0
